Paper: PMC5577505
Gene lists read by software from the paper's tables and supplementary files (Rummagene). Names were converted to human gene symbols, whatever the organism studied; row order is not kept.

Column: BCJ-474-3109-s5.xlsx-M7-Gene_names
Caption: Supplementary Datatset S4
Genes (662): A2ML1, ABCF1, ABCF2, ACAP1, ACLY, ACP3, ACTB, ACTG1, ACTN4, ACTR1A, ADAR, AGK, AHNAK, AHSG, AIFM1, AIMP1, ALB, ALDH1B1, ALDH2, ALDH9A1, ALDOA, ALDOC, ALYREF, AMDHD2, ANGEL1, ANP32A, ANP32B, ANP32E, ANXA1, AP3D1, APOA1, APOD, ARG1, ARGLU1, ARL6IP4, ASAH1, ASPH, ASPRV1, ATF1, ATP5F1A, ATP5F1B, ATP5F1C, ATP5MF, ATP5PO, AZGP1, B4GALT7, BANF1, BCAS2, BCLAF1, BLMH, BPIFB1, BTF3, C11orf98, C12orf43, C1QBP, C3, C8orf33, C8orf88, CACTIN, CALM1, CALML5, CAPRIN1, CAPZA1, CAPZB, CARS2, CASC3, CASP14, CAT, CAVIN1, CAVIN2, CCAR2, CCDC12, CCDC124, CCDC137, CCDC86, CCN1, CCT2, CDC5L, CFAP20, CFL1, CFL2, CHERP, CHLSN, CHMP4B, CIRBP, CIRSR, CIT, CKAP2, CKAP2L, CKAP4, CKAP5, CLIC1, COL11A1, COL12A1, COL1A1, COL5A1, COL5A2, COL8A1, COPA, COPE, CORO1C, CPSF6, CRIPT, CSNK1G3, CSNK2B, CSRP1, CSTA, CTSC, CTSD, CUTA, CWC25, CWF19L2, DAP3, DBT, DCAF13, DCD, DCPS, DCTN2, DDX1, DDX21, DDX23, DDX27, DDX41, DDX46, DDX47, DDX5, DDX6, DEK, DHX15, DHX30, DHX35, DHX36, DHX57, DHX9, DIDO1, DMAP1, DNAJA1, DNAJB11, DNAJC19, DNAJC9, DSC1, DSG1, DSP, DYNC2I1, DYNLL1, DYNLL2, ECM1, EDF1, EEF1G, EIF2A, EIF2AK2, EIF2B3, EIF2S1, EIF2S2, EIF3A, EIF3B, EIF3D, EIF3F, EIF3G, EIF3H, EIF3I, EIF3J, EIF3K, EIF3M, EIF4A3, EIF4E, EIF4EBP1, EIF4EBP2, EIF4ENIF1, EIF4G1, EIF4G3, EIF5B, EIF6, ELAVL1, EMG1, ENO1, EPPK1, EPRS1, EPSTI1, ERH, EWSR1, EXOG, EXOSC10, EXOSC4, EXOSC6, EXT1, F13A1, FAM32A, FARSA, FAU, FBL, FGF2, FIP1L1, FLG2, FLII, FLNA, FLNB, FLOT1, FLOT2, FN1, FTSJ3, FUCA1, FUS, FXR1, G3BP1, G3BP2, GAPDH, GBA1, GC, GDPD3, GEMIN5, GEMIN7, GGN, GIGYF1, GIGYF2, GNL2, GNL3L, GNPDA1, GNPDA2, GPATCH1, GPC6, GPI, GRSF1, GSN, GSTP1, H1-10, H1-2, H1-5, H4C1, HACD3, HADHA, HCFC1, HEXIM1, HLTF, HMCN2, HMGB1, HMMR, HNRNPA0, HNRNPA2B1, HNRNPA3, HNRNPAB, HNRNPC, HNRNPD, HNRNPK, HNRNPM, HNRNPR, HNRNPU, HNRNPUL1, HNRNPUL2, HP1BP3, HRNR, HSD17B4, HSPA1A, HSPA5, HSPA8, HSPB1, IARS1, IGF2BP1, IGF2BP2, IGF2BP3, ILF2, ILF3, JUP, KATNAL2, KCNAB2, KIFC1, KLF10, KLF5, KPNA2, KPRP, KRT1, KRT10, KRT13, KRT14, KRT16, KRT17, KRT2, KRT23, KRT4, KRT5, KRT6A, KRT6B, KRT6C, KRT72, KRT77, KRT78, KRT79, KRT80, KRT9, LARP1, LARP7, LBR, LCN2, LCP1, LETMD1, LGALS7, LIMA1, LMNA, LMNB1, LRRC59, LRRFIP2, LSM2, LSM3, LSM5, LTF, LTV1, LUC7L, LUC7L2, LUC7L3, LYZ, MACROH2A1, MAP4, MAP7D1, MAP9, MATR3, MAZ, MCM4, MCM7, MEPCE, MFAP1, MORF4L1, MORF4L2, MOV10, MPG, MPRIP, MRPL14, MRPL16, MRPL2, MRPL24, MRPL4, MRPL40, MRPL55, MRPS10, MRPS12, MRPS14, MRPS21, MRPS22, MRPS25, MRPS26, MRPS27, MRPS28, MRPS31, MRPS35, MRPS5, MRPS7, MTDH, MVP, MYH10, MYH14, MYH9, MYL6, MYL9, MYO1B, MYO1C, MYO1E, MYO5A, MYO6, NCBP1, NCBP2, NCBP3, NEXN, NIFK, NIPSNAP1, NIPSNAP2, NKAP, NMNAT1, NONO, NOP56, NOP58, NPM1, NPM3, NSUN5, NT5DC3, NT5E, NUCLEOLIN, NUFIP2, NUMA1, NUSAP1, NXF1, OLA1, PA2G4, PABPC1, PABPC4, PABPN1, PAM16, PARK7, PARN, PARP1, PARP2, PAWR, PCIF1, PFN1, PGK1, PHB1, PIGR, PKM, PKP2, PLCB4, PLEC, PLEKHA5, PLOD1, PLRG1, PM20D1, PNN, PNP, POF1B, POLDIP3, POP7, PPIB, PPIG, PPP1R12A, PRDX1, PRDX2, PRDX3, PRKDC, PRPF19, PRPF38A, PRPF38B, PRPF40A, PRR4, PRRC2A, PRRC2C, PRTN3, PSMA1, PSMB3, PSPC1, PSRC1, PTBP1, PTCD3, PTDSS1, PUF60, PURA, R3HCC1L, RAI14, RAMAC, RBBP4, RBFA, RBIS, RBM10, RBM25, RBM3, RBM39, RBM42, RBM7, RBMS2, RFC1, RFC4, RNMT, RNPS1, RP9, RPA1, RPL10, RPL10A, RPL11, RPL12, RPL13, RPL13A, RPL14, RPL15, RPL17, RPL18, RPL18A, RPL19, RPL21, RPL22, RPL23, RPL23A, RPL24, RPL27, RPL27A, RPL28, RPL29, RPL3, RPL30, RPL31, RPL32, RPL34, RPL35, RPL35A, RPL36, RPL37A, RPL38, RPL4, RPL5, RPL6, RPL7, RPL7A, RPL8, RPL9, RPLP1, RPLP2, RPN1, RPS11, RPS12, RPS13, RPS14, RPS15, RPS15A, RPS16, RPS18, RPS19, RPS19BP1, RPS2, RPS20, RPS21, RPS23, RPS24, RPS25, RPS28, RPS29, RPS3, RPS3A, RPS4X, RPS5, RPS6, RPS7, RPS8, RPS9, RPSA, RRBP1, RRP12, RRP15, RSRC1, RSRC2, RTCB, RTRAF, S100A14, S100A9, SACK1D, SAFB, SART1, SART3, SCAF11, SDE2, SERBP1, SERPINA1, SERPINB12, SERPINB3, SERPINH1, SF1, SF3A3, SF3B1, SF3B2, SF3B6, SFPQ, SFSWAP, SGPL1, SIRT7, SLC25A1, SLC25A3, SLC25A5, SLC25A6, SLTM, SMARCC1, SMARCC2, SMARCE1, SMN1, SNIP1, SNRNP200, SNRNP27, SNRNP70, SNRPD1, SNRPD2, SNRPD3, SNRPE, SPATS2L, SPECC1, SPECC1L, SPTAN1, SREK1, SREK1IP1, SRP14, SRP19, SRP68, SRP9, SRRM1, SRRM2, SRSF1, SRSF11, SRSF2, SRSF3, SRSF7, SSB, SSBP1, SSRP1, STAU1, STOML2, SUB1, SUPT16H, SURF4, SYNCRIP, TAF15, TBL2, TCN1, TCOF1, TECR, TF, TFAM, TFG, TGM1, TGM3, TGM5, THRAP3, TIMM44, TMA16, TMOD3, TMSB4X, TOMM20, TOP1, TOP2A, TOP2B, TPI1, TPM1, TPM2, TPM3, TPM4, TPR, TPX2, TRA2B, TRIM28, TRIO, TRIOBP, TSLIG2, TSLIG3A, TSLIG3B, TSR1, TUBA1C, TUBB, TUBB3, TUBB6, TUBB8, TUFM, TXN, TYMP, U2AF1, U2AF2, U2SURP, UACA, UBA1, UNC45A, UPF1, UPF3B, UQCRC2, UQCRH, UQCRQ, USP10, VASP, VCP, VIM, VTN, XPA, XRCC5, XRCC6, XRN2, XTBD1, YBX1, YBX3, ZC2HC1A, ZNF326, ZNF593, ZNF706, ZRANB2

Column: BCJ-474-3109-s7.xlsx-matrix-Gene_names
Caption: Supplementary Datatset S6
Genes (347): ABCF1, ABCF2, ACTL6A, AGL, AGO1, AGO2, AIMP1, AIMP2, ALYREF, ARGLU1, ARID1A, ASPH, ATAD3B, ATP2A2, ATP5F1B, ATP5F1C, ATXN2L, BAG4, BCAS2, C11orf98, C1orf35, CAD, CALU, CAPRIN1, CASC3, CASP14, CAVIN1, CAVIN2, CCDC124, CCT3, CCT4, CDC5L, CDK1, CFL1, CHERP, CIRBP, CIRSR, CKAP2, CKAP4, CLTA, CLTC, CNOT12, COPA, COPB1, COPB2, CSE1L, CTTN, DAP3, DAZAP1, DCD, DDX1, DDX17, DDX3X, DDX41, DDX5, DDX6, DHX29, DHX30, DHX36, DHX9, DIMT1, DNAJB11, DNAJC10, DPF2, DPYSL2, DSG1, DSP, EBNA1BP2, EEF1G, EIF2A, EIF2S1, EIF2S2, EIF4G1, EIF6, ELAVL1, EPRS1, ERH, EWSR1, EXOSC4, EXOSC7, FAU, FBL, FHL2, FHL3, FLNA, FLNC, FMR1, FTSJ3, FUBP3, FUS, FXR1, G3BP1, GADD45GIP1, GAPDH, GEMIN5, GRSF1, GRWD1, H1-10, H1-5, H4C1, HDLBP, HNRNPA0, HNRNPA2B1, HNRNPA3, HNRNPAB, HNRNPC, HNRNPD, HNRNPDL, HNRNPF, HNRNPH1, HNRNPH2, HNRNPH3, HNRNPK, HNRNPL, HNRNPM, HNRNPR, HNRNPU, HNRNPUL1, HNRNPUL2, HP1BP3, HSP90B1, HSPA1A, HSPA5, HSPA8, HSPB1, IFI16, IGF2BP1, IGF2BP2, IGF2BP3, ILF2, ILF3, IQGAP1, JUP, KATNAL2, KTN1, LARP1, LMNA, LRRC59, MAP4, MATR3, MCRIP1, MMP2, MOV10, MRPL4, MRPL40, MRPS22, MRPS27, MRPS31, MRPS35, MRPS9, MSI2, MTDH, MVP, MYL6, NAP1L1, NCAPH, NICN1, NKAP, NONO, NOP16, NOP2, NOP56, NPM1, NUCLEOLIN, NUFIP2, PABPC1, PABPC4, PABPN1, PARP1, PCMT1, PHB1, PHB2, PIP, PKM, PLEC, PLRG1, PRKDC, PRPF39, PRPF40A, PRUNE2, PSPC1, PTBP1, PTCD3, PUF60, PURB, PWP1, PYM1, RACK1, RALY, RAN, RBM10, RBM14, RBM3, RBM34, RBM39, RBM6, RCN2, RPL10, RPL10A, RPL11, RPL12, RPL13, RPL13A, RPL14, RPL15, RPL17, RPL18, RPL18A, RPL19, RPL21, RPL22, RPL23, RPL23A, RPL24, RPL27, RPL27A, RPL3, RPL30, RPL31, RPL32, RPL34, RPL35, RPL35A, RPL36, RPL37A, RPL38, RPL4, RPL5, RPL6, RPL7, RPL7A, RPL8, RPL9, RPLP1, RPLP2, RPS10, RPS11, RPS12, RPS13, RPS14, RPS15, RPS15A, RPS16, RPS18, RPS19, RPS2, RPS20, RPS21, RPS23, RPS24, RPS25, RPS26, RPS28, RPS29, RPS3, RPS3A, RPS4X, RPS5, RPS6, RPS7, RPS8, RPS9, RPSA, RRBP1, RSL1D1, RTCB, RTRAF, SART1, SEC13, SEC16A, SEC23A, SEMA3G, SERBP1, SERPINH1, SF3B1, SF3B2, SF3B5, SF3B6, SFPQ, SLC25A5, SMARCA4, SMARCC1, SMARCC2, SMARCE1, SNRNP200, SNRNP70, SNRPA, SNRPC, SNRPD1, SNRPD2, SNRPD3, SNRPE, SPATS2L, SRP14, SRP9, SRSF1, SRSF10, SRSF3, SRSF5, SRSF7, SRSF9, SS18, SSBP1, STAU2, SYNCRIP, SYNE1, TAF15, TBXT, TF, TFG, THRAP3, TIA1, TIAL1, TNRC6A, TNRC6B, TNRC6C, TOX4, TP53, TPX2, TRA2B, TRIM21, TRIM25, TRIO, TUBB, TUBB4A, TUBB4B, TUBB6, U2AF1, U2AF2, UBAP2L, UNC5CL, UPF1, USP10, VCP, VIM, XRCC5, XRCC6, XRN2, YBX3, YTHDC2, YTHDF2, YTHDF3, ZC3HAV1, ZCCHC8, ZNF326, ZNF792, ZRANB2

Column: BCJ-474-3109-s2.xlsx-DDX3X-Gene_names
Caption: Supplementary Datatset S1
Genes (422): ABCF1, ABCF2, ACTL6A, AGL, AGO1, AGO2, AIMP1, AIMP2, ALYREF, ARGLU1, ARID1A, ASPH, ATAD3B, ATP2A2, ATP5F1B, ATP5F1C, ATXN2L, BAG4, BANF1, BCAS2, C11orf98, C1orf35, CAD, CALU, CAPRIN1, CASC3, CASP14, CAVIN1, CAVIN2, CCAR1, CCDC124, CCT2, CCT3, CCT4, CCT6B, CDC5L, CDK1, CFL1, CHERP, CHLSN, CIRBP, CIRSR, CKAP2, CKAP4, CLTA, CLTC, CNOT12, COPA, COPB1, COPB2, CPSF6, CPSF7, CSE1L, CTTN, CXCL14, DAP3, DAZAP1, DCD, DDX1, DDX17, DDX21, DDX3X, DDX3Y, DDX41, DDX5, DDX6, DHX15, DHX29, DHX30, DHX36, DHX9, DIMT1, DNAJB11, DNAJC10, DPF2, DPYSL2, DRG1, DSG1, DSP, EBNA1BP2, EEF1G, EIF2A, EIF2AK2, EIF2S1, EIF2S2, EIF4G1, EIF6, ELAVL1, ENO1, EPRS1, ERH, EWSR1, EXOSC4, EXOSC5, EXOSC7, FAM120A, FAU, FBL, FHL2, FHL3, FLNA, FLNC, FMR1, FTSJ3, FUBP3, FUS, FXR1, G3BP1, GADD45GIP1, GAPDH, GEMIN5, GPX1, GRSF1, GRWD1, H1-10, H1-5, H4C1, HDLBP, HNRNPA0, HNRNPA2B1, HNRNPA3, HNRNPAB, HNRNPC, HNRNPD, HNRNPDL, HNRNPF, HNRNPH1, HNRNPH2, HNRNPH3, HNRNPK, HNRNPL, HNRNPM, HNRNPR, HNRNPU, HNRNPUL1, HNRNPUL2, HP1BP3, HSP90B1, HSPA1A, HSPA5, HSPA8, HSPA9, HSPB1, IFI16, IGF2BP1, IGF2BP2, IGF2BP3, ILF2, ILF3, IQGAP1, JUP, KATNAL2, KHDRBS1, KPNB1, KRT1, KRT10, KRT14, KRT16, KRT2, KRT5, KRT78, KRT9, KTN1, LARP1, LMNA, LMNB1, LRRC59, LTV1, LUC7L2, MAP4, MAP7D1, MATR3, MCRIP1, MMP2, MOV10, MRPL4, MRPL40, MRPS17, MRPS22, MRPS23, MRPS27, MRPS31, MRPS35, MRPS5, MRPS7, MRPS9, MSI2, MTDH, MVP, MYL6, NAP1L1, NCAPH, NICN1, NIFK, NKAP, NONO, NOP16, NOP2, NOP56, NPM1, NPM3, NUCLEOLIN, NUFIP2, PABPC1, PABPC4, PABPN1, PARP1, PCBP2, PCMT1, PDS5A, PHB1, PHB2, PIP, PKM, PLEC, PLRG1, PPIA, PPP1R10, PRKDC, PRPF19, PRPF3, PRPF39, PRPF40A, PRRC2C, PRUNE2, PSPC1, PTBP1, PTCD3, PTDSS1, PUF60, PURA, PURB, PWP1, PYM1, RACK1, RALY, RAN, RBBP7, RBM10, RBM14, RBM3, RBM34, RBM39, RBM42, RBM6, RBMS2, RCBTB2, RCN2, RNMT, RPL10, RPL10A, RPL11, RPL12, RPL13, RPL13A, RPL14, RPL15, RPL17, RPL18, RPL18A, RPL19, RPL21, RPL22, RPL23, RPL23A, RPL24, RPL27, RPL27A, RPL28, RPL3, RPL30, RPL31, RPL32, RPL34, RPL35, RPL35A, RPL36, RPL37A, RPL38, RPL4, RPL5, RPL6, RPL7, RPL7A, RPL8, RPL9, RPLP1, RPLP2, RPN1, RPS10, RPS11, RPS12, RPS13, RPS14, RPS15, RPS15A, RPS16, RPS18, RPS19, RPS2, RPS20, RPS21, RPS23, RPS24, RPS25, RPS26, RPS28, RPS29, RPS3, RPS3A, RPS4X, RPS5, RPS6, RPS7, RPS8, RPS9, RPSA, RRBP1, RSL1D1, RTCB, RTRAF, SART1, SEC13, SEC16A, SEC23A, SEMA3G, SERBP1, SERPINH1, SF3B1, SF3B2, SF3B3, SF3B5, SF3B6, SFPQ, SLC25A5, SLC25A6, SMARCA2, SMARCA4, SMARCC1, SMARCC2, SMARCE1, SND1, SNRNP200, SNRNP70, SNRPA, SNRPC, SNRPD1, SNRPD2, SNRPD3, SNRPE, SPATS2L, SRP14, SRP68, SRP72, SRP9, SRSF1, SRSF10, SRSF3, SRSF5, SRSF7, SRSF9, SS18, SSBP1, STAU1, STAU2, SURF4, SYNCRIP, SYNE1, TAF15, TECR, TF, TFG, THRAP3, TIA1, TIAL1, TNRC6A, TNRC6B, TNRC6C, TOX4, TP53, TPX2, TRA2B, TRIM21, TRIM25, TRIO, TRMT61A, TRNAU1AP, TSR1, TUBA1C, TUBB, TUBB4A, TUBB4B, TUBB6, TUBB8, U2AF1, U2AF2, U2SURP, UBAP2L, UNC5C, UNC5CL, UPF1, USP10, VCP, VIM, VTN, XRCC5, XRCC6, XRN2, XTBD1, YBX3, YTHDC2, YTHDF2, YTHDF3, YWHAE, ZC3H15, ZC3H4, ZC3HAV1, ZCCHC8, ZNF326, ZNF346, ZNF792, ZRANB2

Column: BCJ-474-3109-s6.xlsx-Confluent-Gene_names
Caption: Supplementary Datatset S5
Genes (63): ALDH1B1, ANP32A, BCLAF1, CAVIN2, DDX5, EIF3A, EIF3B, EIF3D, EIF4E, EIF4EBP1, EIF4ENIF1, EIF4G1, EIF4G3, EWSR1, FUS, GEMIN5, GIGYF1, GIGYF2, GNPDA1, GNPDA2, HNRNPD, HNRNPK, HNRNPUL1, HNRNPUL2, HSPA1A, HSPA5, IGF2BP1, IGF2BP3, ILF3, MAP7D1, MRPS12, MYH9, NCBP1, NIPSNAP1, NONO, PABPC1, PARN, PLCB4, RBM3, RPL23, RPL9, RPS12, RPS19, RPS20, RPS28, RPS3, RPS4X, RPS5, RPS6, RPS7, RPSA, RTCB, SNRPD3, SRP14, SSBP1, SYNCRIP, TBXT, TPM2, TSR1, TUBB, U2AF2, VCP, XRCC5

Column: BCJ-474-3109-s6.xlsx-Spreading-Gene_names
Caption: Supplementary Datatset S5
Genes (88): ABCF1, ALDH1B1, ALDH2, ALDH9A1, ANP32A, ATP5PO, CAVIN1, CDC5L, CKAP4, DCPS, DDX1, DDX46, EIF3A, EIF3B, EIF3D, EIF3I, EIF4E, EIF4EBP1, EIF4ENIF1, EIF4G1, EIF4G3, GEMIN5, GIGYF2, GNPDA1, GNPDA2, HNRNPA0, HNRNPAB, KCNAB2, KIFC1, LUC7L, LUC7L2, LUC7L3, MAP4, MFAP1, MRPS14, MRPS21, MRPS31, NIPSNAP1, NPM1, NT5DC3, PARN, PCIF1, PLCB4, PRPF19, PRPF38A, PRRC2A, R3HCC1L, RAMAC, RBM39, RNMT, RPL11, RPL23, RPL23A, RPL30, RPL38, RPL9, RPS16, RPS18, RPS19, RPS2, RPS20, RPS21, RPS24, RPS25, RPS28, RPS3, RPS3A, RPS5, RPS7, RPS9, RSRC1, RTCB, SART3, SRP14, SRP9, SRSF2, SRSF3, SUB1, SYNCRIP, TBXT, THRAP3, TSR1, TUBB, TUFM, TXN, U2AF2, XRCC6, XRN2

Column: BCJ-474-3109-s3.xlsx-DDX3X_interactors-Gene_names
Caption: Supplementary Datatset S2
Genes (81): CAPRIN1, CAVIN1, CKAP4, DDX17, DDX3X, DDX5, DHX9, EWSR1, FAU, FUS, HNRNPA2B1, HNRNPA3, HNRNPC, HNRNPDL, HNRNPF, HNRNPH1, HNRNPK, HNRNPM, HNRNPR, HNRNPU, HNRNPUL1, HSPA1A, HSPA8, MATR3, NUCLEOLIN, NUFIP2, PABPC1, PABPN1, RPL10, RPL10A, RPL13, RPL13A, RPL17, RPL18, RPL18A, RPL19, RPL23A, RPL24, RPL27, RPL27A, RPL30, RPL35, RPL36, RPL37A, RPL4, RPL5, RPL6, RPL7, RPL7A, RPL8, RPLP2, RPS12, RPS14, RPS15, RPS16, RPS19, RPS2, RPS20, RPS21, RPS24, RPS28, RPS3A, RPS6, RPS8, RPSA, SEC16A, SFPQ, SMARCC1, SMARCE1, SNRPD1, SRSF1, SRSF7, TBXT, TFG, TP53, TUBB, TUBB4B, UBAP2L, VCP, XRCC5, XRCC6
